Source: Rummagene, which extracts columns of genes from supplementary tables. Genes are given as human symbols even where the study used another organism, and not in the table's order.

Genes (7): ACAN, COL1A1, COL2A1, GAPDH, RUNX2, SOX5, SOX9
Column: gels-11-00213.nxml-Table_1-Unnamed_0

Paper: PMC11941925
